Paper: PMC6361239
Gene lists read by software from the paper's tables and supplementary files (Rummagene). Names were converted to human gene symbols, whatever the organism studied; row order is not kept.

Column: bty545_supplementary_table_s1.xls-Table_S1G-Unnamed_2
Caption: tested using receiver operating characteristic (ROC) curves and area under the curve (AUC) analysis (**Supplementary Table S1A**)  Click here for additional data file
Genes (215): ABL1 ABL2 ACVR1B ADCK2 AKT1 AKT2 AKT3 ALK ARHGEF4 AURKA AURKB AURKC AXL BLK BMX BRSK1 BRSK2 BTK C8orf44-SGK3 CAMK1 CAMK1D CAMK1G CAMK2B CAMK4 CAMKK1 CAMKV CDC42BPB CDK1 CDK11A CDK11B CDK15 CDK16 CDK17 CDK18 CDK19 CDK2 CDK3 CDK4 CDK5 CDK7 CDKL1 CDKL2 CDKL3 CHEK2 CIT COQ8B CSF1R CSK CSNK1G2 CSNK2A1 CSNK2A2 CSNK2A3 DCLK1 DCLK2 DCLK3 DDR1 DDR2 EGFR EPHA1 EPHA10 EPHA2 EPHA3 EPHA4 EPHA5 EPHA6 EPHA7 EPHA8 EPHB1 EPHB2 EPHB3 EPHB4 ERBB2 ERBB4 FER FES FGFR1 FGFR2 FGFR3 FGFR4 FLT1 FLT3 FLT4 FRK GSK3A GSK3B HCK HIPK1 HIPK2 HIPK3 IGF1R INSR INSRR ITK JAK1 JAK2 JAK3 KDR KIT LATS1 LATS2 LCK LMTK3 LTK LYN MAP2K5 MAPK1 MAPK13 MAPK3 MAPKAPK3 MAPKAPK5 MARK1 MAST1 MAST2 MAST3 MAST4 MASTL MATK MERTK MET MINK1 MKNK1 MST1R MUSK MYLK3 MYO3A NEK1 NEK10 NEK5 NIM1K NTRK1 NTRK2 NTRK3 NUAK2 PAN3 PASK PDGFRA PDGFRB PDPK1 PHKG1 PHKG2 PIK3R4 PIM2 PIM3 PKN1 PKN2 PLK4 PLK5 PNCK POMK PRKAA2 PRKACA PRKACB PRKACG PRKCA PRKCE PRKCG PRKCI PRKCZ PRKD1 PRKD2 PRKD3 PRKG2 PRKX PTK2 PTK2B PTK6 PTK7 RET RIOK1 RIOK2 RNASEL ROR1 ROS1 RPS6KA3 RPS6KA4 RPS6KB1 RPS6KC1 RPS6KL1 RYK SBK1 SCYL3 SGK1 SGK2 SGK3 SIK2 SRC SRMS STK24 STK26 STK32A STK32B STK33 STK35 STK38 STK38L STRADA STYK1 SYK TEC TEX14 TIE1 TLK1 TNK2 TRIB2 TRIB3 TSSK1B TTN TXK TYK2 TYRO3 UHMK1 ULK3 WEE1 YES1 ZAP70

Column: bty545_supplementary_table_s1.xls-Table_S1G-Unnamed_3
Caption: tested using receiver operating characteristic (ROC) curves and area under the curve (AUC) analysis (**Supplementary Table S1A**)  Click here for additional data file
Genes (134): ABCC8 ACADM ACADVL ADRB1 AHCY ALAS2 ALG3 ALK ANK2 APOC2 AQP2 ARG1 ARSA ARSB ASAH1 ATP7B AVPR2 BCS1L BMP15 BTD CASP10 CAV3 CBS CFL2 CFTR COL1A1 COL1A2 COL4A5 CPAP CPT2 CREBBP CSF3R CYP21A2 CYP2B6 CYP2D6 DHCR7 DKC1 ELAC2 EPB42 EPOR EYS FGFR2 FIP1L1 FKTN FOXL2 FSHR FTL FUZ GALC GALT GCGR GIGYF2 GLA GLB1 GLRA1 GNE GNPTG HBG2 HESX1 HEXB HFE HR HSPB1 IFNGR2 IL7R IRS1 ITGA2B KCNE2 KCNH2 KCNJ1 KCNQ1 KCNQ2 KLF11 KLKB1 LDLRAP1 LHB MED12 MITF MPDU1 MPO MPV17 MPZ MSH6 MT-ND1 NDP NF1 NOG NPC1 NPC2 OR2J3 OTC OTOF OTX2 PEX13 PHKB PIGL PIK3R5 PITX3 PMM2 POR PRF1 PRPS1 RET RP1 RXFP2 SCN1A SCN5A SDC3 SGSH SH2D1A SH3TC2 SIX5 SLC24A5 SLC3A1 SMN1 SOX2 SRY SYNE2 TARDBP TERT TFR2 TGFBI TGFBR2 TINF2 TK2 TP53 TREM2 TRIM32 TRPM4 TTPA UBA1 UMOD VHL ZEB1
